Source: Rummagene, which extracts columns of genes from supplementary tables. Genes are given as human symbols even where the study used another organism, and not in the table's order.

Genes (441): AAAS ABCA2 ACAD10 ACOT7 ADAR ADGRL1 AGO1 AGPAT3 AHCY AIDA ALAS1 ALDH16A1 ALDH4A1 ALDOA ALYREF AMFR AMOT ANAPC1 ANAPC4 ANKRD17 ANKRD28 ANKRD9 AP2B1 APOE APRT ARCN1 ARF5 ARL2 ATAD3B ATF4 ATL1 BACH1 BAHCC1 BRI3 BTBD2 BTG1 C19orf44 C21orf58 CAB39L CALCOCO1 CALD1 CALM3 CAMSAP2 CAPRIN1 CASP2 CBFA2T2 CBL CCDC142 CCDC169-SOHLH2 CCNI CCNL2 CD19 CD44 CD74 CD82 CDC7 CDK1 CDK2AP2 CENATAC CEP57 CERK CERS2 CFL1 CGGBP1 CITED2 CLDN6 CLIC4 CLIP2 CLPTM1 CMBL CNOT12 CNOT9 COPB2 CRKL CSK CSNK1E CTPS1 CTXN1 CUX1 CYTIP DBT DDA1 DDB1 DDX17 DDX51 DEK DEPDC5 DHCR24 DIP2C DKC1 DNAJC1 DOCK9 EBP ECI1 EEF1A1 EEF2 EFTUD2 EIF2S3 EIF3L EIF4EBP2 EIF4G1 EIF5A EIF6 ENO1 ENTPD6 EPB41 EPB41L3 EPCAM EPN1 ERBB2 ETFA EXD3 EZH2 FAF1 FANCA FAU FBH1 FBL FBRS FBXL17 FBXO34 FHOD1 FMN2 FOXO1 FSTL1 GAPDH GDF11 GLG1 GLUD1 GNA12 GNAS GNE GOLPH3 GORASP2 GPI GPS1 GRPR GTF2E2 H1-4 H2AX H3-3B HDHD2 HECA HIBCH HLA-C HLA-DPB1 HMGA1 HMMR HNRNPA0 HNRNPA1 HNRNPC HNRNPD HNRNPF HNRNPM HNRNPU HOXA7 HOXB6 HOXC13 HPN HSP90B1 IGFBP2 ILKAP ILRUN INAVA INTS11 IRF3 ISOC2 ITGA6 ITGB1 ITSN1 JADE1 JAKMIP2 JPT1 KAZN KCTD10 KCTD7 KIF23 KLHL12 KMT2D KRT10 KRT7 KTN1 LIN28A LIN28B LLGL1 LNX1 LONP1 LOXL1 LRATD2 LRRC58 LSP1 LSS MAD2L2 MAN2B1 MAN2C1 MAP2K7 MAPK9 MATN4 MAZ MCM2 MCU MDK MICU2 MLST8 MLX MPRIP MRPL12 MRPL53 MT-CO2 MT-ND4 MTCH1 MXRA7 MZT1 MZT2B NAA16 NACA2 NAMPT NAP1L3 NARS1 NDUFB11 NDUFB8 NFE2L1 NFKBIA NIF3L1 NIPA1 NPC2 NPM1 NPTN NRBP1 NSG1 NUDT21 OAZ2 OLFM1 PABPC1 PCDH7 PCM1 PDE1B PDGFA PFN1 PGAM1 PGD PHF12 PHF20 PI4KA PIMREG PIP4K2B PKNOX1 PKP2 PLA2G12A PLK4 PLXNA3 PMEL PNPLA6 PODXL POLE4 POLR3D PPM1F PPP1CA PPP1R1B PPP1R2B PPP1R9B PPP2R5C PPP6R1 PRCC PRELID1 PRKACB PRMT7 PSIP1 PSMB3 PTBP1 PTGES2 PTGES3 PTMA PTRH2 QKI RACK1 RALBP1 RALGAPA1 RAN RASGEF1C RAVER2 RBM12 RC3H1 RCC1L RCN2 RCOR3 RFC3 RFT1 RLIM RNF10 RNF144A ROCK1 RPL13 RPL14 RPL18A RPL27 RPL27A RPL3 RPL7A RPLP0 RPLP1 RPS15A RPS21 RPS23 RPS24 RPS6 RTN4IP1 RTRAF SAE1 SAFB SAMD11 SARNP SASS6 SAT1 SAV1 SCFD1 SCRN1 SDF2 SDHD SEMA3A SEMA3E SERF2 SESN2 SESN3 SET SF3B2 SFRP1 SGCB SH2D3A SH3GL1 SIAH1 SINHCAF SKA1 SKI SKIL SLC16A1 SLC1A5 SLC25A22 SLC25A26 SLC25A6 SLC2A1 SLC35B2 SLC38A5 SMAD6 SMAP2 SMIM24 SNAPC4 SNRPB SNU13 SNX19 SNX2 SOHLH2 SPCS3 SQSTM1 SRSF1 SRSF2 SRSF3 ST3GAL2 ST8SIA2 STARD7 STAU1 STMN3 STRBP SUMO3 SUN2 SUPT6H SYMPK TAF1D TAF9 TAP2 TAPBP TBC1D4 TBX1 TEAD4 TIMM22 TIMM9 TK1 TKT TM9SF4 TMED2 TMED4 TMEM164 TMEM209 TMEM214 TMEM50A TMEM64 TMEM97 TMLHE TNFSF4 TPCN1 TPD52L2 TPI1 TPM3 TPT1 TRIM27 TSPO TTC4 TTL TTLL12 TUBA1A TUBA1B TUBB TUBB2A TUBG1 TULP4 UBE2D2 UBTD2 USP1 USP14 USP22 USP28 VASH2 VCP WDR1 WFS1 WNK1 XRCC5 XRCC6 XXYLT1 YWHAQ YWHAZ YY1 ZBTB10 ZDHHC3 ZFHX4 ZFP36L2 ZHX1 ZNF263 ZNF282 ZNF587 ZNF589 ZNF649 ZNF689 ZNF770 ZNF772 ZNF793 ZNF841 ZNRF1 ZNRF2 ZSWIM8 ZZEF1
Column: 12890_2023_2499_MOESM1_ESM.doc-0-PROTEIN
Caption: hub m6A regulators, which contained four hub m6A regulators and 456 interacting proteins (Table S**1**)  Additional file 1: Table S1. The results of PPI network of 4 hub m6A regulators

Paper: PMC10276419
